Gene lists read by software from the paper's tables and supplementary files (Rummagene). Names were converted to human gene symbols, whatever the organism studied; row order is not kept.

Genes (10): CD44 CHEK1 CHEK2 CHI3L1 MRE11 MSN OLIG2 RAD50 RAD51 SOX2
Column: ADVS-12-2412517-s001.docx-0-Gene_name

Paper: PMC11948001
